Source: Rummagene, which extracts columns of genes from supplementary tables. Genes are given as human symbols even where the study used another organism, and not in the table's order.

Genes (55): ADCYAP1, ANKK1, BDNF, CALM1, CDK5, CHRNA2, CHRNA3, CHRNA4, CHRNA5, CHRNA6, CHRNA7, CHRNB2, CHRNB3, CHRNB4, CLIC6, CNR1, COMT, CREB1, CREBBP, CRHR1, DBH, DDC, DRD1, DRD2, DRD3, DRD4, DRD5, EPB41, EPB41L1, EPB41L2, FLNA, FOSB, GNAS, GNAZ, GRB2, HCRTR1, HCRTR2, HTR1A, HTR1B, KCNJ9, KLF16, MAOA, MAOB, MAPK1, NCK1, NR4A2, NTRK1, OPRM1, POMC, PPP1R1B, PRKAR2B, SLC6A3, SNCA, TDO2, TH
Column: ddn181.nxml--Gene_symbol
Caption: Results from the single SNP analyses are presented in Table **3**  Single nucleotide polymorphism (SNP)-specific results for abstinence ratesCHRNB2ADCYAP1CHRNA2HTR1BTDO2CDK5FOSB

Genes (7): ADCYAP1, CDK5, CHRNA2, CHRNB2, FOSB, HTR1B, TDO2
Column: ddn181.nxml--Gene
Caption: Results from the single SNP analyses are presented in Table **3**  Single nucleotide polymorphism (SNP)-specific results for abstinence ratesCHRNB2ADCYAP1CHRNA2HTR1BTDO2CDK5FOSB

Paper: PMC2525499
